Paper: PMC4963205
Gene lists read by software from the paper's tables and supplementary files (Rummagene). Names were converted to human gene symbols, whatever the organism studied; row order is not kept.

Column: v1.xml-Table_1-Abbr
Genes (7): DDX3Y, KDM5D, PCDH11Y, PUDP, USP9Y, UTY, ZFY
